Gene lists read by software from the paper's tables and supplementary files (Rummagene). Names were converted to human gene symbols, whatever the organism studied; row order is not kept.

Genes (54): CCL13 CCL2 CCR7 CCR8 CD3D CD3E CD3G CD40LG CD6 CD79A CD8B CEACAM3 CSF1R CSF3R CTLA4 CXCR4 DCX FCAR FCGR3B FOXP3 FPR1 GATA3 GZMB HAVCR2 HLA-DPA1 HLA-DPB1 HLA-DQB1 HLA-DRA HSD11B1 IL10 KIR2DL3 KIR2DL4 KIR3DL1 KIR3DL2 KIR3DL3 LAG3 MS4A4A NCR1 PDCD1 PTGS2 SH2D1A SIGLEC5 STAT1 STAT4 STAT5A STAT5B STAT6 STIM1 TNF TOX TRAT1 VSIG4 XCL1 XCL2
Column: pgpm-18-115.nxml-Table_2-Immune_Cells

Paper: PMC12087595
